Paper: PMC5517527 (part 2 of 4)
Gene lists read by software from the paper's tables and supplementary files (Rummagene). Names were converted to human gene symbols, whatever the organism studied; row order is not kept.

Column: 41598_2017_6020_MOESM2_ESM.xls-Antiviral_host_factors-Unnamed_4
Caption: we performed a complete re-analysis on known IHFs from several siRNA screening studies. Overall, **1**  supplementary Data 1
Genes (5): CSNK2A1 EPHA2 ITPK1 PIP4K2B TLK2

Column: 41598_2017_6020_MOESM2_ESM.xls-Antiviral_host_factors-Unnamed_7
Caption: we performed a complete re-analysis on known IHFs from several siRNA screening studies. Overall, **1**  supplementary Data 1
Genes (162): ACTG1 ACTN1 AHR APOBEC3G ARTN ATP13A1 B2M BID BMPR1A BTG1 C1GALT1 CACNG1 CACNG7 CALML3 CARD10 CASP3 CCL26 CCT6A CDKN2AIP CDKN2C CEBPA CEBPD CLCF1 CLK4 COPS7B CSNK1A1L CSNK2A1 CTDSPL CTNNAL1 CTNNBL1 CYCS DAAM2 DAP3 DFFB DHCR24 DYRK3 E2F3 EGR3 EIF3C EIF4A1 EOLA1 EOLA2 EPHA2 EPHB2 ERLIN2 ETS1 F2R FBXL5 FLRT2 FOXI1 FOXN1 FZD5 GDI1 GNAI2 GPR137B GTF3C5 H2AC6 H2AZ2 HAUS4 HCCS HK2 HLA-B HLA-C HMGA1 HOXC12 HPS6 HSPB8 IDO1 IFITM2 IFITM3 IKBKB IL27 IP6K2 IRF3 ITPK1 KHSRP KIFAP3 KLF2 KLF7 KLHL21 KLHL9 KRT18 LIF LIPA LITAF MAP2K7 MAP3K1 MAP3K2 MAP3K9 MAP4K1 MAPK7 MARF1 MKNK2 MRPS30 MTCH1 MUSTN1 MYH9 NAP1L1 NCOR2 NINJ1 NOD2 NPR2 NR2F1 NRP1 PDCD10 PEX14 PI4KB PIGA PIK3R4 PIP4K2B PKM PLIN3 PLXNA2 PML PPP2R1A PRICKLE2 PRKRA PRMT2 PRPS1 PRSS1 PSMB10 PUSL1 RAB18 RALGAPB RGS2 RNF44 RP2 RPS19 RPS6KA1 RPS7 RTF1 RYBP S100A10 SAR1A SDCBP2 SERPINB9 SLC2A12 SLC39A7 SLC66A2 SMAD6 SNRPF SPRY4 SRSF7 STAT1 STIMATE STK3 SWAP70 SYNPO TDRD7 TLK2 TMED10 TMED2 TMEM140 TNFRSF25 TNFSF11 TOB2 TP53 TPST1 TRIM63 TTC12 UBP1 WDR33

Column: 41598_2017_6020_MOESM2_ESM.xls-mapping_and_randomization-1463_genes_mapped_to_the_three_networking_tools
Caption: we performed a complete re-analysis on known IHFs from several siRNA screening studies. Overall, **1**  supplementary Data 1
Genes (1457): AAGAB ABCB10 ABCC6 ABCD1 ACACA ACAP2 ACOT2 ACP2 ACSL4 ACTA1 ACTC1 ACTN2 ACVR1B ACVR1C ACVR2A ADAM11 ADAM20 ADAMTS1 ADAMTS2 ADAMTSL4 ADAP1 ADAT1 ADCY7 ADK ADRA1B ADSL AFF2 AGK AGTRAP AHCY AHCYL1 AHNAK AIG1 AKAP11 AKAP13 AKT1 AKTIP ALDOA ALG10 ALG6 ALPK2 AMHR2 AMMECR1 AMN AMOTL1 ANAPC2 ANGPTL3 ANKK1 ANKRD7 ANKS1A ANKS6 ANP32B ANPEP ANTKMT AP2A2 AP2M1 AP2S1 APBA3 APBB1IP APC2 APOA1 APOA5 APOBEC3G APP AQP4 AQR ARAF ARCN1 ARFGEF2 ARHGEF10L ARID1B ARMC6 ARMCX5 ARRDC3 ARTN ASAH1 ASPA ATAD3A ATCAY ATF1 ATF2 ATG13 ATP1A2 ATP1A3 ATP2C1 ATP5F1B ATP5F1C ATP5ME ATP5MG ATP5MK ATP5PB ATP5PO ATP6AP1 ATP6AP2 ATP6V0B ATP6V0C ATP6V0D1 ATP6V0E2 ATP6V1A ATP6V1B2 ATP6V1G1 ATRN AXIN1 AXL B2M B3GALT2 B3GAT1 B3GNT7 B4GALT2 BACE1 BACH1 BACH2 BAD BAG3 BAIAP2 BAIAP3 BARHL2 BASP1 BCL2 BCL3 BHLHE40 BIRC6 BMPR1B BMPR2 BPIFB1 BPTF BRD8 BRPF1 BRWD3 BTBD8 BTC BUB1 BUB1B BUB3 BYSL C11orf71 C1QL3 C1orf159 C1orf56 C22orf15 C2orf42 C2orf69 C4BPA C6orf136 C6orf62 CA13 CABS1 CACNA1A CACNB4 CACNG4 CACTIN CAD CADM2 CALCOCO2 CALM1 CAMK1 CAMK2B CAMK2G CAND1 CANT1 CAPN6 CAPNS1 CAPRIN1 CAPZA1 CAPZB CARD16 CARMIL1 CASC3 CAVIN1 CBLL1 CBX2 CBX3 CCDC178 CCDC42 CCDC74A CCDC74B CCDC78 CCDC88C CCL13 CCL3 CCN1 CCNB3 CCNJL CCNL1 CCT6A CCT8 CD200R1L CD47 CD48 CD58 CD81 CDC42BPA CDC42BPB CDH26 CDK1 CDK10 CDK13 CDK20 CDK2AP1 CDK3 CDK4 CDK5RAP2 CDKL5 CDKN1A CDKN1B CEACAM7 CEBPG CEL CENPH CERS4 CFL1 CFLAR CHAF1A CHERP CHM CHMP2A CHMP2B CHMP3 CHRM1 CHST5 CHUK CIRBP CISH CIT CKAP4 CKS1B CLEC10A CLEC2B CLIC4 CLIP1 CLK1 CLK3 CLN5 CLNS1A CLOCK CLPTM1 CLSTN3 CLTC CLU CLUH CMTM1 CNGB1 CNIH4 CNNM1 CNOT1 CNOT10 CNOT3 CNRIP1 CNTN5 COA3 COG5 COL2A1 COMTD1 COPA COPB1 COPB2 COPE COPG1 COPS6 COPS7A COPZ1 COQ8A COX5A COX5B COX6A1 COX7B2 CPLX1 CPN2 CRADD CRAMP1 CREB1 CRHR1 CRLS1 CRNKL1 CRY2 CSE1L CSF2 CSK CSMD3 CSNK1A1 CSNK1G2 CSRP1 CTBP1 CTNNB1 CTSD CTSG CTSW CWC22 CXCL9 CXCR6 CYB5R4 CYC1 CYLD CYP17A1 CYP2J2 CYP2U1 CYTH2 DAAM1 DAP3 DAPK2 DAPK3 DARS1 DBT DCLK1 DCLK2 DCLRE1A DCLRE1B DCLRE1C DCP2 DDAH1 DDX17 DDX21 DDX3X DDX3Y DDX55 DEDD2 DENND1B DERL3 DHCR7 DHRS2 DHX15 DHX30 DHX8 DIO1 DLAT DLG2 DLG5 DLX2 DMAP1 DMD DNAJB11 DNAJC11 DNAJC9 DNM1L DNMT1 DOCK5 DORIP1 DPF2 DPM3 DPPA2 DPYD DR1 DSC3 DSG4 DSP DTX2 DTX3 DUSP29 DUSP3 DUSP5 DYNC1I1 DYNC2I2 DYNLT2B DYRK1A DYRK1B E2F1 E2F7 EED EEF1A1 EEF1A2 EEF1G EEF2 EFTUD2 EGFR EIF2AK2 EIF2AK3 EIF2AK4 EIF2S1 EIF2S2 EIF3B EIF3C EIF3D EIF3F EIF3G EIF3H EIF3I EIF4A2 EIF4A3 EIF4G3 EIF5 EIF6 ELK1 ENG ENTPD8 EOMES EP300 EPHA4 EPHA6 EPHA7 EPHB2 EPHB4 EPHB6 EPRS1 EPS8L3 ERBB4 ERCC4 ERLIN2 ERN2 ESAM ETHE1 EVC2 EXOSC10 F13A1 FADS2 FAM135A FAM13B FAM13C FAM241A FARP1 FASN FAU FBXL17 FBXO15 FBXO22 FBXO44 FBXW10 FBXW2 FCGR2A FCHO2 FGF19 FGFR1 FGFR2 FGFR4 FHIT FHOD1 FHOD3 FKBP5 FKBP8 FKBP9 FLNC FLT3 FLT4 FMO2 FN3KRP FNTB FOLH1 FOXE1 FOXQ1 FPR1 FREM2 FRK FRMD8 FSCN1 FSHB FUS FXR2 FZD8 G6PC3 G6PD GABBR1 GAK GAS2 GATD3 GBF1 GC GCAT GCLC GCN1 GCNA GDF10 GDI2 GDPD5 GEMIN4 GFUS GGTLC2 GIGYF2 GINS2 GJA3 GJA8 GJC1 GLCE GMEB1 GNL3L GNRH2 GOLGA3 GOLGA4 GON4L GOPC GPD2 GPKOW GPR146 GPR151 GPR62 GPS1 GRB2 GRIN2C GRK3 GRK5 GRK6 GSK3A GSK3B GSR GSTM4 GTF2H3 GULP1 H1-5 H1-6 H2BC15 H3-4 H3C14 HACE1 HAND2 HAPSTR1 HECTD1 HECTD3 HERC4 HERC6 HEXIM1 HIPK1 HIPK2 HIPK3 HK2 HLA-A HLA-G HMGA2 HMGCR HMGN2 HNRNPA2B1 HNRNPK HNRNPM HNRNPU HPGD HPS4 HPSE HRAS HRK HSF4 HSP90AA1 HSP90AB1 HSPA2 HSPA5 HSPA8 HSPA9 HSPB1 HSPD1 HTR2A HTR7 HUNK IARS1 ICAM1 ICMT IFIT2 IFIT5 IFNA7 IFNAR2 IFNGR2 IFT38 IGF2BP1 IGF2BP2 IGFBP6 IGSF1 IK IKBKE IL15RA IL17RA IL1A IL22 IL24 IL31RA IL33 IL36G IL38 IL5RA IL9R ILF3 IMMT IMPA2 INCA1 INF2 INMT INPP4A INTS2 IPO5 IQGAP1 IQSEC1 IRAK1 IRAK3 IRF1 IRF2 IRF6 IRF8 ISG15 IST1 ITCH ITGA11 ITGA2B ITGA3 ITGAM ITGAX ITLN1 ITM2B ITPKB IVNS1ABP JAK1 JAK2 JUN JUNB KARS1 KATNB1 KBTBD4 KCNIP3 KCNJ11 KCNJ12 KCNJ16 KCNJ3 KCNK12 KCNK17 KCNMA1 KCTD17 KCTD5 KDSR KHSRP KIDINS220 KIF11 KIF24 KIF2C KLF6 KLHL27 KLK9 KNG1 KPNB1 KRAS KRT14 KRT5 KRT6B KRT73 KRTCAP2 KSR2 LACTB LAMA5 LARGE1 LARP6 LASP1 LFNG LGALS2 LGALS3 LGALS3BP LGALS9 LHX3 LHX8 LIMK1 LIMS3 LIN37 LIN9 LINGO1 LMNA LMTK1 LONP1 LPCAT1 LPIN1 LRP11 LRP1B LRPAP1 LRPPRC LRRC39 LRRC59 LRRK1 LSM2 LSM4 LSR LTK LUC7L LY6G6C LYSET LZTR1 LZTS2 MAD2L1 MADD MAEA MAGEA11 MALT1 MAML3 MAN2B1 MAN2B2 MAP1B MAP1LC3B MAP1LC3C MAP2K2 MAP2K3 MAP2K5 MAP3K11 MAP3K12 MAP4K4 MAPK1 MAPK13 MARK2 MARK3 MAT2A MATN3 MBNL3 MBOAT2 MCF2L MCM5 MDM2 MDN1 MED14 MED29 MED6 MERTK METAP1 MFAP1 MIB1 MICAL2 MID1IP1 MIGA2 MINK1 MLKL MLLT11 MLYCD MOCS3 MPG MPZL1 MRNIP MRPL12 MRPL42 MRPL49 MRPS18B MRPS23 MRPS27 MRPS28 MRPS31 MSH6 MSRA MST1R MT-ATP8 MTFR1 MTHFD2 MTOR MTSS1 MX2 MYBL2 MYC MYEF2 MYH10 MYL6 MYO1E MYOCD MYOD1 MYT1L N4BP2 NACA NADK NAE1 NAGA NAGK NAGPA NAIP NCAPD3 NCBP3 NCK2 NCKAP1L NCLN NCOA5 NDE1 NDRG3 NDUFA10 NDUFA7 NDUFA8 NDUFAF2 NDUFB1 NDUFB11 NDUFB3 NDUFB8 NDUFB9 NDUFS8 NEK1 NEK3 NEK6 NEK8 NEK9 NEMF NEU1 NFAT5 NFE2L1 NFIA NFIL3 NFKB1 NFKBIA NFKBIE NFXL1 NHERF1 NLGN4X NLRP10 NLRP14 NMBR NME2 NOC4L NOCT NOD1 NONO NOS3 NOSTRIN NOTUM NPAS1 NPNT NPY1R NR4A1 NRBP1 NT5C NTHL1 NTRK1 NTRK2 NTSR1 NUDCD3 NUDT4 NUP107 NUP153 NUP160 NUP205 NUP214 NUP43 NUP58 NUP85 NUP88 NUP93 NUP98 NUTF2 NXF1 NXF3 NXT2 OAS1 OLA1 OLFM1 ONECUT2 OPN1SW OR10H4 OR4M1 OR51T1 OR52A1 OR52M1 OSBPL6 OSMR OXSR1 P2RY12 PAGE5 PAICS PAK2 PAK3 PALM2AKAP2 PANK4 PAOX PAPOLA PAQR8 PASD1 PBK PC PCCB PCDH12 PCDH18 PCDHA9 PCDHB12 PCDHGA1 PCF11 PCGF6 PCMT1 PCSK5 PCSK7 PCYOX1 PDGFA PDGFRL PDIA3 PDK2 PDK3 PDLIM3 PELI1 PEPD PEX19 PEX5L PGD PHB1 PHB2 PHF2 PHF3 PHF5A PHYHIP PIEZO1 PIGH PIGT PIK3C2A PIK3C2G PIK3C3 PIK3CB PIK3CD PIK3R2 PIK3R3 PIK3R4 PIK3R5 PIN1 PIP PIP4K2B PIP5K1C PKD1 PKD2L2 PKN3 PLA1A PLA2G2F PLAU PLCB1 PLCD3 PLCH2 PLD2 PLD3 PLEC PLEKHH1 PLK3 PLK4 PLOD3 PLP1 PLPPR4 PLXNA2 POLA1 POLD3 POLE4 POLK POLR1G POLR2H POLR2J2 POLR2L PPA1 PPAN PPARA PPIB PPIF PPM1B PPM1G PPP1R12C PPP1R14D PPP1R15A PPP6C PRAF2 PRC1 PRCC PRDX3 PRKACA PRKAG2 PRKAG3 PRKAR1A PRKCA PRKCD PRKCI PRKD3 PRORP PRPF31 PRPF40A PRPF8 PRPH2 PRPS1 PRPSAP1 PRRT1 PRSS35 PRSS8 PSAP PSENEN PSMA1 PSMA4 PSMA5 PSMB1 PSMB2 PSMB3 PSMB4 PSMB6 PSMB9 PSMC1 PSMC3 PSMC4 PSMC6 PSMD1 PSMD11 PSMD12 PSMD13 PSMD14 PSMD2 PSMD3 PSMD4 PSMD6 PSMD7 PSMD8 PSME1 PSME2 PTAFR PTBP1 PTGER2 PTMA PTPMT1 PTPN11 PTPRA PTPRJ PTPRM PTPRN PTPRU PTS PUS7 PVALB PVR PYY RAB10 RAB11B RAB17 RAB1B RAB30 RAB40B RAB5A RAB6B RAB7A RABEP1 RABGAP1 RACGAP1 RACK1 RAD23A RAD51B RAD54L RAN RANBP9 RARS2 RASGRP2 RAVER1 RBBP6 RBCK1 RBM10 RBM14 RBM3 RBM34 RBM5 RBPJ RCN1 RCVRN RET RETN REV3L RFFL RFNG RFTN1 RFX3 RFX7 RGS2 RIGI RING1 RIOK3 RIPK3 RLN1 RNASE4 RNASEL RNF103 RNF150 RNF19A RNF24 RNF44 RNH1 RNPS1 ROCK1 ROGDI ROR2 RPA1 RPL11 RPL13A RPL15 RPL23 RPL23A RPL26 RPL27A RPL3 RPL32 RPL35 RPL37 RPL5 RPLP2 RPN1 RPS10 RPS11 RPS12 RPS14 RPS15 RPS15A RPS16 RPS17 RPS18 RPS2 RPS20 RPS24 RPS25 RPS27A RPS3 RPS3A RPS4X RPS5 RPS6KA2 RPS6KA4 RPS6KA5 RPS6KL1 RPS8 RPS9 RPTOR RRBP1 RRP1B RSPH4A RSRC2 RTP4 RTRAF RUBCN RUNX1 RXRG S100A1 S100A4 SAE1 SAFB SAFB2 SAGE1 SAMD8 SAMHD1 SAMM50 SART1 SAV1 SCD SCN3A SCN8A SCNN1D SCNN1G SCPEP1 SCYL3 SDC4 SDE2 SDF2L1 SDF4 SEC61A2 SELPLG SEMA3A SERPINA1 SERPINB2 SERPINH1 SF1 SF3A1 SF3A2 SF3A3 SF3B1 SF3B2 SF3B3 SF3B4 SF3B5 SFTPB SFXN2 SGCA SGK1 SGK3 SGTA SH2D1A SH3BP4 SHC1 SHLD2 SHROOM3 SIAH2 SIGLEC5 SIGLEC9 SIGMAR1 SIN3B SIPA1 SLC12A4 SLC16A1 SLC17A3 SLC1A3 SLC20A1 SLC22A6 SLC25A25 SLC25A5 SLC2A1 SLC2A2 SLC30A9 SLC35A1 SLC36A2 SLC41A3 SLC48A1 SLC52A3 SLC66A2 SLC6A19 SLC7A1 SLC7A14 SLC7A4 SLIRP SLU7 SMAD5 SMAD7 SMARCD3 SMARCE1 SMG1 SMOC1 SMPD2 SMU1 SND1 SNRNP200 SNRNP70 SNRPA SNRPA1 SNRPB SNRPC SNRPD2 SNRPD3 SNRPF SNRPG SNTB2 SNU13 SNUPN SNW1 SNX6 SNX9 SON SORL1 SOSTDC1 SP100 SPACA7 SPAG17 SPCS2 SPINT2 SPOCK2 SPRY1 SQSTM1 SRP54 SRPK2 SRRM2 SRSF9 SSH3 SSRP1 SSTR5 ST6GALNAC6 ST8SIA1 ST8SIA3 STAB1 STAC3 STARD5 STAT3 STIP1 STK11IP STK24 STK3 STK31 STK38 STK39 STX10 STX5 STXBP1 STXBP4 SULF2 SULT1C4 SUMO1 SUMO2 SUMO4 SUPT3H SUPT6H SUZ12 SVIL SYCE2 SYK SYNCRIP SYNGAP1 SYNJ1 TAF12 TAF15 TAF4B TAOK1 TAOK3 TAPT1 TARBP1 TAS2R16 TAS2R40 TASL TASP1 TBC1D1 TBC1D10B TBC1D15 TBC1D23 TBC1D2B TBCD TBK1 TBL1XR1 TBL3 TBX21 TCAP TCEAL1 TCF20 TCF3 TCF7L1 TCF7L2 TDG TEAD3 TESC TFAP2A TFAP2C TFE3 TGFBR1 TGS1 THOC2 THOC6 THRSP TIMM17A TIMM44 TK2 TLK1 TLR10 TMC6 TMEM11 TMEM14A TMEM167B TMEM186 TMEM187 TMEM254 TMEM62 TMTC4 TNC TNFRSF10D TNFRSF18 TNFSF12 TNFSF13 TNFSF9 TNIP3 TNK2 TNPO1 TNPO3 TNRC6A TOMM40 TOP1MT TPD52 TPGS1 TPI1 TPK1 TPM4 TPRX1 TPSAB1 TPT1 TRA2B TRAM1 TRAP1 TRDMT1 TRERF1 TRIB2 TRIM14 TRIM16 TRIM17 TRIM21 TRIM22 TRIM26 TRIM27 TRIM28 TRIM59 TRIM60 TRIR TRMT61A TRPV2 TSC1 TSPOAP1 TTI1 TTN TUBA4A TUBAL3 TUBB TUBB2A TUBB3 TUFT1 TXK TXNDC11 TXNDC16 TXNDC5 TXNL4A U2AF2 UAP1 UBAC2 UBC UBE2A UBE2E1 UBL5 UBQLN4 UBR2 UBR4 UBR5 UBXN10 UBXN7 UGT2B15 ULBP1 UMPS UNCX UNG UQCRC2 USE1 USP15 USP16 USP22 USP37 USP42 USP46 USP47 USP6 USP8 USP9X VCF2 VCP VEGFB VGF VIM VNN2 VPS16 VPS33A VPS54 WAC WASF1 WASF3 WASHC4 WDR18 WDR37 WDR77 WNT5A WNT9A WT1 WWP2 XAB2 XBP1 XCR1 XIAP XPNPEP1 XPO1 XPOT XRN2 YLPM1 YTHDC1 YWHAE YWHAH YWHAZ YY2 ZBTB2 ZBTB3 ZC3H15 ZCCHC14 ZFAND3 ZFHX3 ZFP2 ZFYVE26 ZIC1 ZKSCAN1 ZMAT4 ZMIZ1 ZNF132 ZNF154 ZNF16 ZNF224 ZNF251 ZNF350 ZNF397 ZNF414 ZNF432 ZNF436 ZNF473 ZNF492 ZNF512 ZNF512B ZNF552 ZNF567 ZNF653 ZNF7 ZNF71 ZNF862 ZSCAN16

Column: 41598_2017_6020_MOESM2_ESM.xls-mapping_and_randomization-153_genes_shared_in_at_least_two_siRNA_studies_mapped_to_the_three_network_growing_tools
Caption: we performed a complete re-analysis on known IHFs from several siRNA screening studies. Overall, **1**  supplementary Data 1
Genes (152): ABCB10 AIG1 AKT1 ARCN1 ATF1 ATG13 ATP6AP1 ATP6AP2 ATP6V0B ATP6V0C ATP6V0D1 ATP6V1A ATP6V1B2 BARHL2 BPTF BUB3 CAD CALCOCO2 CD81 CLIC4 CLK1 CLNS1A CLOCK COPA COPB1 COPB2 COPG1 CTNNB1 DAPK2 DHX8 DYRK1A EFTUD2 EGFR EIF3B EIF3C EIF3D EIF3F EIF3I EIF4A2 EIF4A3 ERCC4 FAU FBXW2 FGFR2 FKBP5 FKBP8 FUS GATD3 GRK6 HAND2 HRAS HSPA5 HSPA8 HSPD1 IFIT5 IFNGR2 IGSF1 IRF2 ITGA3 ITPKB IVNS1ABP JUN KPNB1 KRTCAP2 LGALS3BP LRP1B LY6G6C MAP2K3 MAPK13 MDM2 MED6 MFAP1 MPG MRPL12 MYC NEK3 NEK8 NTSR1 NUP153 NUP205 NUP43 NUP98 NXF1 NXF3 OSMR P2RY12 PANK4 PEPD PGD PHF2 PIK3C3 PLAU PLK3 PLK4 POLD3 PPP1R14D PRKACA PRPF8 PRSS35 PSMA1 PSMB6 PSMC1 PSMC3 PSMC6 PSMD1 PSMD11 PSMD12 PSMD14 PSMD2 PSMD6 PTBP1 PTPRN PTS RAB10 RAB5A RACGAP1 RBCK1 RIOK3 RPL13A RPL15 RPS10 RPS14 RPS16 RPS20 RPS4X RPS5 RUNX1 SELPLG SERPINA1 SF3A1 SF3B1 SF3B2 SF3B3 SIGMAR1 SLC1A3 SNRNP70 SNRPA1 SNRPB SNRPD3 SNU13 SNW1 STARD5 STK38 SUPT6H TNK2 TRIM28 TSPOAP1 TTI1 TUBB VCP WDR18 XPO1

Column: 41598_2017_6020_MOESM2_ESM.xls-mapping_and_randomization-Randomizing_small_set_IHFs
Caption: we performed a complete re-analysis on known IHFs from several siRNA screening studies. Overall, **1**  supplementary Data 1
Genes (30): ATP6V0B BARHL2 BUB3 CLOCK ERCC4 FAU GATD3 IGSF1 KPNB1 LGALS3BP NUP98 PGD PSMB6 PSMC1 PSMD1 PSMD11 PSMD14 PSMD2 PSMD6 PTS RAB10 RAB5A RACGAP1 RIOK3 RPL15 RPS4X SLC1A3 SNRNP70 STARD5 TRIM28

Column: 41598_2017_6020_MOESM2_ESM.xls-mapping_and_randomization-Unnamed_4
Caption: we performed a complete re-analysis on known IHFs from several siRNA screening studies. Overall, **1**  supplementary Data 1
Genes (30): ARCN1 ATP6V0D1 ATP6V1A ATP6V1B2 CD81 CLNS1A DAPK2 EIF3I EIF4A2 FKBP8 GRK6 HSPD1 LY6G6C MRPL12 NUP153 NUP43 NXF3 P2RY12 PIK3C3 PLAU PLK4 PSMC3 RPS20 SELPLG SNRPB SNW1 SUPT6H TSPOAP1 WDR18 XPO1

Column: 41598_2017_6020_MOESM2_ESM.xls-mapping_and_randomization-Unnamed_5
Caption: we performed a complete re-analysis on known IHFs from several siRNA screening studies. Overall, **1**  supplementary Data 1
Genes (29): CAD COPB2 DHX8 DYRK1A EFTUD2 EIF3D EIF4A3 HRAS IRF2 MAPK13 MFAP1 NEK3 NEK8 NTSR1 NUP205 PHF2 PLK3 POLD3 PPP1R14D PRKACA PRSS35 PSMD12 PTPRN RBCK1 RPS5 RUNX1 SERPINA1 SNRPD3 VCP

Column: 41598_2017_6020_MOESM2_ESM.xls-mapping_and_randomization-Unnamed_6
Caption: we performed a complete re-analysis on known IHFs from several siRNA screening studies. Overall, **1**  supplementary Data 1
Genes (30): ABCB10 AIG1 ATP6AP1 ATP6AP2 COPA COPB1 COPG1 CTNNB1 EIF3B EIF3C EIF3F FBXW2 FKBP5 HAND2 HSPA5 HSPA8 ITGA3 ITPKB IVNS1ABP JUN LRP1B PEPD PRPF8 PSMA1 RPL13A RPS10 RPS14 RPS16 SIGMAR1 TNK2

Column: 41598_2017_6020_MOESM2_ESM.xls-mapping_and_randomization-Unnamed_7
Caption: we performed a complete re-analysis on known IHFs from several siRNA screening studies. Overall, **1**  supplementary Data 1
Genes (30): AKT1 ATF1 ATG13 ATP6V0C BPTF CALCOCO2 CLIC4 CLK1 EGFR FGFR2 IFNGR2 MAP2K3 MDM2 MED6 MPG MYC NXF1 OSMR PANK4 PSMC6 PTBP1 SF3A1 SF3B1 SF3B2 SF3B3 SNRPA1 SNU13 STK38 TTI1 TUBB

Column: 41598_2017_6020_MOESM2_ESM.xls-mapping_and_randomization-Randomizing_medium_set_IHFs
Caption: we performed a complete re-analysis on known IHFs from several siRNA screening studies. Overall, **1**  supplementary Data 1
Genes (146): ACACA ACTA1 ACTC1 ANAPC2 AQR ATAD3A ATP5MK ATP6AP2 ATP6V0E2 ATP6V1B2 AXIN1 B3GAT1 BACH2 CAND1 CANT1 CCNL1 CCT6A CDC42BPB CDK10 CDK2AP1 CNIH4 COPB1 CRAMP1 CTNNB1 CXCR6 CYB5R4 CYP17A1 CYP2U1 DCLK1 DCLRE1A DCLRE1C DEDD2 DHX30 DNAJB11 DNMT1 EPHA4 EPS8L3 ERLIN2 EVC2 FAM13B FBXO15 FBXO22 FHOD3 FKBP5 FLT3 FOXE1 GNRH2 GOLGA4 HECTD3 HERC4 HIPK1 HMGN2 HNRNPA2B1 HRAS IFNGR2 IL5RA IMMT INCA1 IRAK1 ITCH ITM2B JAK2 KCNK12 KCNK17 KLF6 LY6G6C MAML3 MAP1B MAPK1 MARK2 MARK3 MBNL3 MBOAT2 MINK1 MRPL12 MRPL42 NAGPA NCK2 NDUFB9 NLRP14 NUDCD3 NUTF2 OXSR1 PANK4 PCGF6 PCYOX1 PDGFA PEPD PGD PHB1 PIGH PIK3CB PLCB1 PPA1 PPM1G PRDX3 PRKCD PRORP PRPF31 PSMC3 PSMD12 PTPRJ RAB30 RAB40B RBM5 RIGI RIPK3 RNASE4 RNF44 ROGDI RPL32 RPS24 RPS25 RPS27A RPS6KA2 RXRG SCYL3 SERPINH1 SPAG17 STXBP1 STXBP4 SUMO4 TAOK3 TBX21 TCF7L2 TGS1 THOC2 TK2 TMEM187 TMEM254 TNFRSF10D TRIM28 TXK TXNDC11 UQCRC2 USE1 USP46 USP9X VCF2 VPS16 VPS54 WAC XPOT ZFYVE26 ZNF350 ZNF862

Column: 41598_2017_6020_MOESM2_ESM.xls-mapping_and_randomization-Unnamed_11
Caption: we performed a complete re-analysis on known IHFs from several siRNA screening studies. Overall, **1**  supplementary Data 1
Genes (146): ADAP1 AFF2 AKT1 APOA5 ATCAY ATG13 BRD8 BTC CAMK2B CAPZB CHMP3 CLOCK COL2A1 COX5B CSE1L CTSD DAPK2 DDX3X DHX8 DMAP1 DPF2 DYRK1A EEF1G EGFR EIF2AK2 EIF3H EIF4A2 EIF5 EPHA7 EXOSC10 FBXL17 FGFR4 FNTB FREM2 FSCN1 GDPD5 GEMIN4 GLCE GPS1 H3-4 H3C14 HIPK3 HNRNPU HSF4 HSPA5 HSPD1 IFNA7 IGFBP6 ITGAX ITPKB KATNB1 KCNMA1 KIDINS220 KIF24 LARGE1 LHX3 LMNA LUC7L LZTS2 MLKL MPG MYC NAIP NCBP3 NDUFA10 NDUFB11 NFKBIA NME2 NRBP1 NTRK1 NUP107 NUP214 NUP43 NUP58 NUP85 NUP88 OLA1 PCDH18 PIK3CD PIK3R5 PLEC PLEKHH1 PLXNA2 POLE4 POLR2J2 POLR2L PPIB PRPF40A PRRT1 PRSS35 PSMD2 PSME2 PTMA PTPRA RBM14 RCN1 REV3L RPL23 RPL23A RPL26 RPS12 RPS6KL1 S100A1 SAGE1 SCN3A SDC4 SDE2 SF3A3 SF3B4 SF3B5 SGK3 SGTA SLC25A25 SLC7A4 SMG1 SNX6 SON SQSTM1 SRPK2 SSTR5 STK39 SULT1C4 SYK TAF12 TBC1D10B TBC1D2B TGFBR1 THRSP TMEM62 TNFRSF18 TNRC6A TRERF1 TRIM27 TRIM60 TSPOAP1 TXNL4A UBAC2 USP47 VEGFB VIM VPS33A WDR77 WNT9A ZKSCAN1 ZNF512B ZNF552

Column: 41598_2017_6020_MOESM2_ESM.xls-mapping_and_randomization-Unnamed_12
Caption: we performed a complete re-analysis on known IHFs from several siRNA screening studies. Overall, **1**  supplementary Data 1
Genes (144): AAGAB ACVR1B AGK AKAP11 ALG6 APBA3 ARID1B ATP5PO ATP6AP1 BASP1 BCL2 BPTF C11orf71 C1QL3 CACTIN CALM1 CARMIL1 CCDC42 CCNB3 CD200R1L CDK1 CDK13 CDKL5 CEL CHM CIT CLEC2B CLK1 CLPTM1 CNRIP1 COPZ1 CPLX1 CRHR1 CRLS1 CRY2 CSMD3 CTSW DARS1 DHRS2 DNM1L DORIP1 EIF2S1 EIF3D EIF6 ENTPD8 EP300 ERBB4 FAM241A FCGR2A FHOD1 FMO2 G6PC3 GCLC GMEB1 GRB2 GRK5 HIPK2 HLA-G HMGA2 HSPA2 IL36G IQGAP1 ITGAM ITLN1 JAK1 LMTK1 LONP1 LRRC59 MAP1LC3B MAP2K5 MAT2A MLYCD MSH6 NDE1 NDUFA8 NFIA NFKBIE NFXL1 NOCT NOSTRIN NOTUM NUP160 OLFM1 PASD1 PCDHB12 PDIA3 PHB2 PIGT PIN1 PIP PKN3 PLCH2 PPARA PPP1R15A PSMB4 PSMC1 PSMC4 PSMD8 RAB1B RAD54L RAN RFX3 RNF150 RNF19A RNH1 RPA1 RPL3 RPS15A RSRC2 RUNX1 SFXN2 SHLD2 SLC12A4 SLC36A2 SLC66A2 SMARCD3 SMARCE1 SNRNP200 SNU13 SRRM2 STAC3 TBL1XR1 TESC TFAP2A TMEM11 TNFSF13 TRA2B TRIM21 TRIM22 TRPV2 TUBB UGT2B15 UMPS USP37 VGF WASF3 WT1 XCR1 XIAP YY2 ZBTB2 ZFAND3 ZNF251 ZNF432

Column: 41598_2017_6020_MOESM2_ESM.xls-mapping_and_randomization-Unnamed_13
Caption: we performed a complete re-analysis on known IHFs from several siRNA screening studies. Overall, **1**  supplementary Data 1
Genes (146): ABCB10 ADAMTSL4 ADK AHCY AP2S1 ARHGEF10L ARRDC3 ASPA ATP6V0C ATRN BPIFB1 BTBD8 BUB1B C6orf136 CAMK2G CCL13 CCT8 CENPH CFLAR CHERP CHRM1 CISH CLNS1A CNOT1 DDX21 DLG2 DPPA2 EIF2AK4 EIF3B EIF3F EIF4A3 EPHB4 FGFR1 FHIT FRK FZD8 GAS2 GGTLC2 GJC1 HNRNPM HSP90AA1 HUNK ICMT IFIT5 ITGA2B KPNB1 KRAS KRT5 LGALS3 LINGO1 LRPPRC LSM2 MADD MALT1 MAP2K2 MCF2L MDM2 MDN1 MRPS31 MST1R MTHFD2 MTSS1 MYOD1 NAGK NCKAP1L NDUFB3 NDUFB8 NEK3 NEK6 NHERF1 NLGN4X NPAS1 NUDT4 NXF3 ONECUT2 OPN1SW OSBPL6 PAK2 PAOX PCDH12 PIK3R4 PIP5K1C PKD2L2 POLR2H PPP1R12C PRCC PRKAR1A PRKCI PSENEN PSMB3 PSMB9 PSMD3 PSMD7 PTPN11 PTPRN PVR RACGAP1 RAD51B RBCK1 RNF103 RPL15 RPL5 RPS18 RPS5 RPS9 SAFB SAMD8 SCN8A SERPINA1 SF1 SF3A2 SGCA SH3BP4 SIN3B SLC17A3 SMAD5 SMPD2 SNRNP70 SNRPC SNW1 SNX9 SPACA7 SPOCK2 STAB1 STK31 TCAP TCEAL1 TEAD3 TLK1 TLR10 TNC TNIP3 TPGS1 TPK1 TRAP1 TRIM16 TRIR UBE2E1 UBXN10 UNG USP42 WASHC4 WDR18 YWHAH ZNF492 ZSCAN16

Column: 41598_2017_6020_MOESM2_ESM.xls-mapping_and_randomization-Unnamed_14
Caption: we performed a complete re-analysis on known IHFs from several siRNA screening studies. Overall, **1**  supplementary Data 1
Genes (145): ACAP2 ADAT1 AHNAK AMHR2 ANKK1 ANKRD7 ANKS1A AP2A2 ATF1 ATP1A2 B4GALT2 BAD BARHL2 BHLHE40 BIRC6 C22orf15 CCDC74A CCDC74B CCN1 CCNJL CD48 CDK20 CDK4 CDKN1A CEACAM7 COMTD1 COPG1 CRNKL1 CSF2 DLG5 DNAJC9 DYRK1B EEF1A2 EIF2S2 EIF3G ENG FKBP9 FUS GNL3L HK2 HPGD HRK HTR7 IFNAR2 IL15RA IL31RA IL33 INTS2 KCNIP3 KDSR KRT6B KRT73 LACTB LASP1 LGALS2 LGALS3BP LGALS9 LPIN1 LRP11 LRPAP1 LRRC39 MAP3K11 METAP1 MRPS23 MX2 N4BP2 NAGA NDRG3 NEK9 NFIL3 NOD1 NOS3 NUP98 OAS1 PCDHA9 PCMT1 PCSK7 PDGFRL PDK2 PEX5L PHYHIP PIP4K2B PLD3 PRSS8 PSMD1 PSMD4 PSME1 PTPMT1 PTS PUS7 RAB17 RABEP1 RACK1 RARS2 RCVRN RGS2 RING1 RIOK3 ROCK1 RPL11 RPN1 RPS2 RPS4X RPTOR RTP4 SAMM50 SCD SF3B2 SHROOM3 SIGLEC9 SIGMAR1 SLC20A1 SMOC1 SND1 SNRPA SORL1 SOSTDC1 SP100 SPCS2 SPINT2 ST6GALNAC6 STX5 SUPT6H TAF4B TBC1D15 TBK1 TFAP2C TOP1MT TRIM17 TUBAL3 TUFT1 UBC UBE2A UBR2 UBR4 UBXN7 UNCX USP15 USP8 VNN2 XRN2 ZBTB3 ZNF473 ZNF7 ZNF71

Column: 41598_2017_6020_MOESM2_ESM.xls-mapping_and_randomization-Unnamed_15
Caption: we performed a complete re-analysis on known IHFs from several siRNA screening studies. Overall, **1**  supplementary Data 1
Genes (146): ACVR1C ADAM20 ADAMTS1 ADCY7 AGTRAP ALDOA AMMECR1 APC2 AQP4 ARMC6 ARMCX5 ARTN ATP5F1B ATP5F1C ATP5MG B3GALT2 BUB1 C2orf69 C6orf62 CA13 CALCOCO2 CAPNS1 CAPRIN1 CARD16 CAVIN1 CD81 CFL1 CIRBP CLIP1 CLK3 CLSTN3 COPS7A COX6A1 CWC22 CYC1 DAP3 DCLK2 DCLRE1B DERL3 DSC3 DTX3 DUSP29 EEF1A1 EIF4G3 EOMES FADS2 FXR2 GCNA GINS2 GOLGA3 GON4L GOPC GPR146 GRK3 GTF2H3 HAND2 HERC6 HNRNPK HPSE HSPA8 HTR2A IL22 IL24 IL38 IMPA2 INF2 KCNJ3 KRT14 KRTCAP2 LARP6 MID1IP1 MLLT11 MPZL1 MRNIP MRPS27 MSRA MT-ATP8 MYEF2 MYH10 NCLN NDUFS8 NEK8 NFKB1 NMBR NPNT NT5C NTHL1 NXF1 OR4M1 OR52A1 P2RY12 PAPOLA PCCB PHF5A PIK3C3 PLK4 POLK PPAN PRAF2 PRKAG3 PSMB2 PSMD11 PYY RAB5A RAB6B RBM3 RFNG RFX7 RNPS1 RPS10 RPS11 RPS3A RRBP1 SCNN1D SEMA3A SFTPB SGK1 SIGLEC5 SIPA1 SLC48A1 SLC7A1 SLC7A14 SNRPB SNRPG SNTB2 SPRY1 SRP54 ST8SIA1 STIP1 STK3 SUMO2 TAOK1 TCF7L1 TDG TFE3 TIMM44 TMEM167B TPM4 TUBB3 UBQLN4 UBR5 WASF1 XPO1 YLPM1 YWHAZ ZNF512

Column: 41598_2017_6020_MOESM2_ESM.xls-mapping_and_randomization-Unnamed_16
Caption: we performed a complete re-analysis on known IHFs from several siRNA screening studies. Overall, **1**  supplementary Data 1
Genes (146): ACP2 ACTN2 ACVR2A AKAP13 AKTIP ANKS6 ARFGEF2 ATP2C1 ATP6V1G1 C1orf56 C4BPA CABS1 CAPZA1 CASC3 CCDC88C CD58 CERS4 CHAF1A CHMP2B CHUK CKAP4 CLN5 CLU CLUH CMTM1 CNOT3 COPB2 COPE COX5A CSK CTBP1 DBT DDX55 DNAJC11 DOCK5 DYNLT2B EIF3I EPHB6 EPRS1 FAM135A FAM13C FLT4 FN3KRP FOLH1 FRMD8 FSHB GDI2 GIGYF2 GJA3 GPR151 H1-5 HSPB1 IK IKBKE IL17RA ILF3 INMT IPO5 ITGA11 JUN JUNB KBTBD4 KCTD17 KSR2 LHX8 LIMK1 LIMS3 LIN9 MAD2L1 MAN2B2 MCM5 NAE1 NEK1 NFE2L1 NLRP10 NOC4L NONO NUP93 PALM2AKAP2 PELI1 PHF2 PIK3C2G PLK3 POLA1 PPM1B PPP6C PRKAG2 PRPH2 PRPSAP1 PSMA4 PSMB6 PSMD6 PTBP1 PTGER2 PTPRM PTPRU PVALB RAB7A RBBP6 RBM10 RBPJ RET RETN RLN1 ROR2 RPL35 RPS20 RUBCN SART1 SAV1 SDF2L1 SDF4 SF3A1 SF3B1 SH2D1A SLC22A6 SLC2A2 SLC41A3 SLIRP SRSF9 STARD5 STAT3 STX10 SULF2 SUMO1 SVIL SYCE2 TAS2R16 TAS2R40 TBCD TBL3 TIMM17A TNFSF12 TNK2 TPSAB1 TTI1 TXNDC16 UBL5 XPNPEP1 ZFP2 ZIC1 ZMIZ1 ZNF132 ZNF154 ZNF16 ZNF436

Column: 41598_2017_6020_MOESM2_ESM.xls-mapping_and_randomization-Unnamed_17
Caption: we performed a complete re-analysis on known IHFs from several siRNA screening studies. Overall, **1**  supplementary Data 1
Genes (146): ABCD1 ADAMTS2 ADSL AHCYL1 ALPK2 AMN ANGPTL3 APOBEC3G ASAH1 ATP6V0B ATP6V1A B2M BACH1 BAG3 BMPR1B BRPF1 CACNG4 CAD CAMK1 CAPN6 CBLL1 CCDC178 CDK3 CDK5RAP2 CDKN1B CEBPG CHMP2A CLEC10A COPS6 COQ8A CTSG CYLD CYP2J2 DHX15 DMD DPYD DR1 DSP DUSP5 DYNC1I1 E2F1 EEF2 EPHA6 EPHB2 ERN2 ETHE1 FAU FBXW10 FLNC FPR1 FUT1 GABBR1 GAK GBF1 GPKOW GSR GULP1 HACE1 HAPSTR1 ICAM1 IGF2BP1 IQSEC1 IST1 ITGA3 IVNS1ABP KARS1 KNG1 LAMA5 LRRK1 LSM4 MAGEA11 MED14 MFAP1 MIB1 MYOCD NACA NCOA5 NDUFA7 NDUFAF2 NEMF NEU1 NPY1R NTSR1 NUP205 NXT2 OR51T1 OR52M1 PAGE5 PAK3 PAQR8 PCDHGA1 PCF11 PIEZO1 PIK3R3 PLA1A PLAU PRKCA PSMA1 PSMD13 PTAFR RAB11B RABGAP1 RASGRP2 RAVER1 RFFL RFTN1 RNF24 RPL27A RPS14 RPS16 RPS17 RPS3 RRP1B S100A4 SCPEP1 SIAH2 SLC25A5 SLC2A1 SLC35A1 SLU7 SMAD7 SNRPF ST8SIA3 STK11IP SUPT3H SUZ12 TARBP1 TASL TCF3 THOC6 TMC6 TMEM186 TNPO3 TOMM40 TPI1 TRAM1 TRDMT1 TRIM59 TRMT61A TUBA4A ULBP1 USP22 XAB2 YWHAE ZNF224 ZNF567

Column: 41598_2017_6020_MOESM2_ESM.xls-mapping_and_randomization-Unnamed_18
Caption: we performed a complete re-analysis on known IHFs from several siRNA screening studies. Overall, **1**  supplementary Data 1
Genes (146): ABCC6 ACSL4 ALG10 ANP32B ANTKMT AP2M1 ARAF ATF2 ATP1A3 ATP5ME ATP5PB B3GNT7 BACE1 BAIAP2 BCL3 BMPR2 BRWD3 BUB3 C1orf159 CBX3 CD47 CDC42BPA CHST5 CKS1B CNGB1 CNNM1 COA3 CPN2 CRADD CSNK1A1 CXCL9 CYTH2 DCP2 DDX17 DLAT DLX2 DPM3 DSG4 DUSP3 DYNC2I2 E2F7 EED EIF3C ELK1 FARP1 FASN FBXO44 FBXW2 FGFR2 FOXQ1 G6PD GATD3 GC GJA8 GPD2 GRIN2C GSTM4 HLA-A HPS4 IFT38 IGF2BP2 IGSF1 IRF2 KCNJ11 KCNJ12 KLHL27 LFNG LIN37 LRP1B LTK LYSET LZTR1 MAPK13 MICAL2 MRPL49 MTOR MYBL2 NADK NCAPD3 NDUFB1 NFAT5 NTRK2 NUP153 OSMR PAICS PBK PC PCSK5 PDK3 PEX19 PIK3R2 PLCD3 PLP1 POLD3 POLR1G PRKACA PSAP PSMB1 PSMD14 RAB10 RAD23A RBM34 RNASEL RPL13A RPL37 RPLP2 RPS6KA4 RPS6KA5 RPS8 SAE1 SAFB2 SAMHD1 SCNN1G SELPLG SERPINB2 SHC1 SLC30A9 SLC52A3 SNRPD2 SNRPD3 SNUPN SSRP1 STK38 SYNJ1 TAF15 TAPT1 TASP1 TBC1D23 TCF20 TMEM14A TMTC4 TNFSF9 TPRX1 TRIB2 TRIM14 TRIM26 TSC1 TTN TUBB2A USP16 WDR37 XBP1 YTHDC1 ZCCHC14 ZMAT4 ZNF653
